Paper: PMC3588040
Source: Rummagene, which extracts columns of genes from supplementary tables. Genes are given as human symbols even where the study used another organism, and not in the table's order.

Column: ijms-14-03215-s002.xls-Table_S1-Unnamed_1
Caption: and proteins involved in cornification of the skin (S100 calcium-binding proteins, annexins, and cystatins) (**Table S1**)  Supplementary Table (XLS, 283 KB)  Click here for additional data file
Genes (50): ANXA1, ANXA11, ANXA2, ANXA3, CSTA, CSTB, DSG1, DSG3, DSP, DST, FN1, ITGA2, ITGA3, ITGA4, ITGA5, ITGA6, ITGAE, ITGAV, ITGB1, ITGB2, ITGB3, ITGB4, ITGB5, ITGB6, KRT1, KRT10, KRT14, KRT15, KRT16, KRT18, KRT19, KRT2, KRT3, KRT5, KRT6A, KRT6B, KRT8, KRT9, LAMA3, LAMB3, LAMC2, S100A11, S100A3, S100A8, S100A9, SERPINB5, SERPINE1, SERPINE2, SPRR1B, SPRR3

Column: ijms-14-03215-s002.xls-Table_S2-Unnamed_5
Caption: and proteins involved in cornification of the skin (S100 calcium-binding proteins, annexins, and cystatins) (**Table S1**)  Supplementary Table (XLS, 283 KB)  Click here for additional data file
Genes (855): AARSD1, ABCC10, ABCE1, ABCG2, ACAA2, ACAD11, ACO1, ACSL1, ACY3, ADAM9, ADAMTS1, ADARB1, ADGRG1, ADGRL2, ADIRF, ADRB2, AEBP1, AFP, AGPAT4, AGPAT5, AGRN, AHNAK2, AKAP17A, AKAP3, AKR1C3, ALDH16A1, ALDH1A3, ALDH9A1, AMACR, AMIGO2, AMPD2, AMPD3, ANLN, ANO1, ANO6, ANO9, ANOS1, ANP32A, ANP32B, ANPEP, AOX1, APBB1, APCDD1L, APMAP, APOE, APP, AQP3, AQR, ARF6, ARFGAP3, ARHGAP18, ARHGDIB, ARHGEF3, ARL3, ARMC1, ARMCX2, ARV1, ASAH2, ASPM, ASTN1, ATOH1, ATP10D, ATP2A2, ATP2C1, ATP5F1C, ATP5PB, ATP5PO, ATXN1, AURKA, B3GALT6, BACE1, BCAS2, BCAT1, BCL7A, BEST2, BEX1, BMP1, BPGM, BRIX1, BRPF3, BUB1, BUB1B, BZW1, C11orf58, C11orf71, C1QTNF1, C1S, C1orf159, C1orf198, C1orf216, C1orf56, C2CD2, C3, CACNB2, CACYBP, CALD1, CALU, CAPN12, CARHSP1, CBLB, CBLN1, CCBE1, CCDC59, CCDC6, CCDC7, CCNA2, CCNB1, CCNB2, CCND1, CCPG1, CD74, CDC37, CDC50B, CDCA2, CDCA3, CDCA7, CDH11, CDH13, CDK1, CDKN2B, CDKN3, CENPF, CENPK, CENPU, CEP170B, CEP20, CEP55, CEP57, CHD9, CHMP5, CHRNA3, CHST15, CHTF18, CIAO2A, CIBAR1, CKLF, CKS2, CLCA2, CLDN7, CLMP, CMPK1, CMSS1, CNBP, CNIH4, CNOT7, CNTNAP1, COL18A1, COL4A2, COL5A1, COL5A2, COL6A1, COL6A2, COL7A1, COL8A2, COPZ2, COQ2, COX7C, CREG1, CSF2, CSPG4, CT55, CTNNAL1, CTNNB1, CTSB, CUL1, CWH43, CX3CL1, CXADR, CXCL1, CXCL14, CXCL17, CXCL2, CXCL3, CXCL8, CYBRD1, CYP2J2, CYP2R1, CYTH1, DAAM2, DAB2, DBP, DCAF4, DDIAS, DDOST, DDR1, DDX3X, DDX47, DEFB1, DEPDC1, DEPDC1B, DESI2, DHRS2, DHRS3, DIAPH2, DKK1, DLGAP5, DLL1, DMPK, DNAJB5, DNAJC15, DNAJC9, DORIP1, DPM1, DPM3, DSCC1, DTL, DUSP4, DUSP8, DYNC1H1, DYNLRB2, DYSF, DZIP1, EBPL, ECE1, ECI2, EIF5, ELL2, EMC1, EMC4, EMC7, EML4, EMP1, EPN3, ESD, ETS2, EVA1A, EXTL2, FADS1, FADS3, FAIM2, FAM162A, FAM171A1, FAM222A, FAM50A, FAM89B, FAP, FARP1, FBN2, FBXO2, FBXO34, FCGR1A, FEN1, FGD3, FGFBP1, FGFR3, FILIP1L, FKBP5, FLI1, FLRT2, FLT4, FNDC3B, FOLR2, FOXE1, FRG1, FSAF1, FZD7, FZD8, G2E3, GAA, GABBR1, GALNT7, GAPDH, GCLM, GFPT1, GGH, GID4, GINS2, GJA1, GJB6, GJD3, GK5, GLB1, GLIPR1, GLS, GLUL, GM2A, GMNN, GMPR, GNAQ, GNAT3, GOLGB1, GPC4, GPD2, GPNMB, GPSM2, GRB10, GSDMB, GSK3B, GSN, GUCY1A1, GUF1, H2AX, H2AZ1, H2BC21, HAO2, HAS3, HAT1, HAUS1, HAUS4, HERC2, HERC6, HIBCH, HIGD1A, HK1, HM13, HMGB1, HMGB2, HMGB3, HMMR, HNRNPA1, HNRNPF, HOPX, HOXA9, HOXB2, HPF1, HSD17B7, HSF2BP, HSP90B1, HSPA5, HTR5A, HYI, ICAM1, ICE2, ICMT, IFFO1, IFI16, IFI44, IFI44L, IFI6, IFIH1, IFIT1, IFITM2, IFNGR2, IFT25, IGF2R, IGFBP2, IGSF8, IL12RB2, IL18, IL1B, IL20RB, IL24, IL32, IL36G, IL6, ILF2, IMP3, INHBA, IPO11, IPO13, IPO7, IRF7, ITGA2, ITGA4, ITGA5, ITGAV, ITGB1, ITGB3BP, ITM2A, ITPR3, IVNS1ABP, JAGN1, JAM3, JAZF1, JPH4, KANK4, KCNA3, KCTD9, KDM4A, KIAA0040, KIF14, KIF1C, KIF20A, KIF26B, KIF2B, KIF3C, KIF4A, KLHDC1, KLHL5, KMT5B, KRABD3, KRT1, KRT10, KRT15, KRTCAP3, KSR2, LACTB, LAMA1, LAMB3, LAP3, LARGE1, LARP6, LBH, LDAH, LDHA, LLGL2, LLPH, LOXL2, LPCAT1, LPXN, LRCH3, LRP10, LRRC17, LSM3, LSM5, LTAP1, LTBP1, LTBP2, LUZP1, LY6E, LYLDT1, MAGED2, MAK16, MAL2, MALL, MAN1A1, MAN2B1, MAP1B, MAP2, MARCHF4, MATN2, MBD4, MCAM, MCM2, MCM4, MELK, MEST, MET, METTL2A, METTL5, METTL8, MFAP5, MGST1, MGST2, MIA2, MICA, MICALL2, MICB, MID1, MLF2, MLLT11, MMP14, MMP2, MMP9, MND1, MOK, MPZL2, MRC2, MRPL13, MRPL19, MRPL21, MRPL40, MRPL42, MRPL47, MRPS10, MRPS14, MRPS16, MRPS18C, MRPS23, MRTFA, MSH2, MSH6, MSMO1, MSN, MSRB3, MST1R, MTERF3, MTSS1, MX1, MX2, MXRA5, MYCBPAP, MYO10, MYO1B, NAA38, NAP1L1, NASP, NCAPD3, NCAPG, NCAPH, NCEH1, NCOA7, NDUFA12, NDUFAB1, NDUFV2, NEDD9, NEFL, NEMP1, NENF, NET1, NFKBIE, NGFR, NIF3L1, NINJ1, NLRP1, NNMT, NOP53, NPC2, NPM1, NPR2, NR2F2, NSA2, NTM, NUCB1, NUDCD2, NUDT21, NUMB, NUP107, NUSAP1, OAS1, OAT, ODAM, ODC1, OIP5, ORC5, ORC6, OSTM1, OTUD4, OXCT1, P4HA2, PAG1, PAICS, PARP9, PBK, PBXIP1, PCDHB5, PCDHGC3, PCGF6, PCLAF, PCMT1, PCSK1N, PDE6A, PDIA3, PDK4, PDPN, PDXK, PEG10, PEX3, PFKFB4, PGGHG, PGM2L1, PGM3, PGM5, PHF20L1, PHIP, PHLDB1, PIGG, PIGP, PIGV, PIK3IP1, PINK1, PITPNC1, PITRM1, PLAC1, PLAU, PLBD1, PLCD4, PLGRKT, PLK4, PLOD1, PLOD2, PLOD3, PLPP1, PLXNA1, PLXNB2, PMEPA1, PNLIPRP3, PNPLA3, PODXL, POLQ, POLR2E, POU2F2, PPA2, PPCS, PPP1CC, PPP2CA, PRPF6, PRRG4, PRRX2, PSME4, PSMG2, PTCH2, PTCRA, PTGER4, PTGES3, PTGIR, PTMA, PTPN13, PTPRG, PXDN, QTMAN, R3HDM4, RAB11FIP5, RAB8B, RACGAP1, RAD21, RAD51, RBIS, RBPMS, RBX1, RCAN1, RGS2, RGS22, RHBDF1, RHOJ, RIGI, RIPK1, RIPOR1, RNF19B, RNF220, RPL11, RPL15, RPL30, RPL34, RPL4, RPS27A, RPS4Y1, RPS6KA2, RRBP1, RRM2, RSAD1, RSL24D1, RSPH14, RSPH6A, RTN3, RTRAF, RUSC2, SACK1E, SAMD8, SAR1A, SAR1B, SAT1, SCARA3, SDHAF3, SDHD, SDSL, SEC11C, SEC16A, SEC24D, SEC31B, SEC61A1, SELENOF, SELENOM, SEMA4G, SEPTIN7, SETBP1, SEZ6L2, SF3B6, SFPQ, SFRP1, SFXN1, SFXN5, SGO1, SH2D2A, SH3PXD2A, SH3YL1, SHMT1, SIAE, SIRPA, SLC12A7, SLC15A3, SLC1A2, SLC1A4, SLC2A6, SLC35A5, SLC37A3, SLC38A5, SLC39A10, SLC39A14, SLC39A6, SLC44A1, SLC46A3, SLC4A3, SLC4A7, SLCO2A1, SLFN11, SLIRP, SLIT3, SLPI, SMAD3, SMAD5, SMC2, SMC4, SMIM19, SND1, SNRPA1, SNRPC, SNRPE, SNRPF, SNRPG, SORBS3, SORD, SORL1, SPA17, SPATS1, SPCS1, SPG7, SPHK1, SPINDOC, SPMIP5, SPOCD1, SPOCK1, SPOPL, SPSB1, SPTAN1, SPTSSA, SRP9, SRPX, SSB, SSBP1, SSR3, ST13, STAT1, STBD1, STC1, STK24, STK36, STMN1, SUGCT, SYN3, SYNGR4, SYNM, SYVN1, SZT2, TACC3, TAPBP, TBC1D9, TBCA, TBX1, TCEA1, TCF25, TCP1, TENM2, TGFA, TGFBI, THBD, THBS2, THBS3, THY1, TIMELESS, TIMP2, TJP1, TK1, TLN1, TM2D2, TM9SF2, TMC4, TMC6, TMEM106B, TMEM109, TMEM123, TMEM126A, TMEM131L, TMEM132A, TMEM14A, TMEM167A, TMEM200A, TMEM40, TMEM50B, TMEM97, TMPO, TMT1A, TNC, TNF, TNFAIP3, TNFRSF12A, TNFRSF21, TNFSF10, TNIP1, TNK1, TOMM20, TOMM70, TOP2A, TPCN1, TPCN2, TPD52, TPMT, TPP1, TPRKB, TPST1, TRAK2, TRIM37, TRIM38, TRIM59, TRIP13, TSC2, TSN, TSPAN16, TSPAN3, TTC3, TTYH1, TUBB3, TWF1, TWSG1, TXNDC12, TXNIP, TYW1, UBA1, UBA2, UBE2C, UBE2G1, UBE2K, UBR7, UBXN8, UCHL1, ULK1, UMODL1, UPK1B, UQCRFS1, UROS, USP1, USP39, UTP11, VAMP2, VAV3, VBP1, VCAN, VCL, VDAC3, VGF, VGLL1, VHL, VIM, VMA21, VMP1, VPS13A, VRK1, VWA1, WBP4, WEE1, WIPI1, WNT5B, WSB1, WWOX, XYLT1, YIPF6, YJU2, YPEL3, YPEL5, YWHAQ, ZC3H12A, ZDHHC13, ZKSCAN1, ZNF10, ZNF185, ZNF337, ZNF362, ZNF469, ZNF503, ZNF558, ZNF57, ZNF777, ZNF862, ZWINT, ZYX

Column: ijms-14-03215-s002.xls-Table_S4-Unnamed_5
Caption: and proteins involved in cornification of the skin (S100 calcium-binding proteins, annexins, and cystatins) (**Table S1**)  Supplementary Table (XLS, 283 KB)  Click here for additional data file
Genes (28): CD81, DSG3, DSP, DST, FN1, ITGA3, ITGA5, ITGA6, ITGAV, ITGB1, ITGB4, KRT1, KRT10, KRT14, KRT15, KRT16, KRT18, KRT5, KRT6A, KRT6B, KRT9, LAMA3, LAMB3, LAMC2, S100A11, S100A8, S100A9, SPRR1B

Column: ijms-14-03215-s002.xls-Table_S5-Unnamed_5
Caption: and proteins involved in cornification of the skin (S100 calcium-binding proteins, annexins, and cystatins) (**Table S1**)  Supplementary Table (XLS, 283 KB)  Click here for additional data file
Genes (222): ADGRG1, AGFG1, ANKMY2, AP5M1, ARPP19, ASPM, ATG3, ATP5PB, BCL11B, BCL9L, BFAR, BIRC6, BSG, BZW1, C11orf24, C11orf58, C9orf78, CBLL1, CCNB1, CCT6A, CD81, CDCA7, CDCP1, CDK1, CDKL5, CDKN1B, CDKN3, CENPF, CENPU, CEP20, CIP2A, CIT, CLEC4D, CNOT7, CNOT8, CRABP1, CRNKL1, CTNNA2, CTNNAL1, CTSA, CTSV, CYP2S1, DAGLA, DDIAS, DDOST, DIS3, DKK1, DLGAP5, DLX3, DMPK, DYNLT2B, ECI2, EDN1, EEF2, EIF4G2, EIF5, ELOC, ERBIN, ERP29, ESCO2, ETNK1, FAM162A, FEN1, FGFR1OP2, FOXP4, FXYD5, G2E3, GAPDH, GBGT1, GEMIN2, GMFB, GMNN, GNAI3, GNG10, GPR108, GPT2, GSTP1, GTF2A2, H2AZ1, HDAC6, HDGFL3, HELLS, HMGB1, HMGN3, HNRNPA3, HNRNPK, HSPA2, HSPA8, ICAM3, IFT25, IL18R1, IL32, ILF2, ITPRID2, LACTB2, LAMB3, LAPTM4A, LCMT2, LLPH, LRP8, LSM5, LYPLA1, MAK16, MAT2B, MATR3, MBNL2, MICAL2, MID1, MITD1, MRPS18C, MSH2, MSH3, MTPAP, MTPN, NAXE, NCAPG, NDFIP1, NDST1, NDUFV2, NIPAL4, NLRP2, NOL11, NUDT5, NUP107, NYNRIN, OSBPL8, PAPOLA, PBK, PCGF6, PEG10, PIK3IP1, PKD1, PLAT, PLXNB2, PRAF2, PRAME, PRIM1, PRKD3, PRMT3, PRMT6, PRRC2A, PSENEN, PSMC6, PSMD10, PTDSS1, PTGES3, PTMA, QPRT, RAB2B, RAB4B, RAD51, RBIS, RGS10, RGS20, RIDA, RMI2, RNF167, RPL11, RPL15, RPL4, RPS27A, RPS27L, RRAS, RRM2, SAMD1, SAR1A, SCOC, SDHD, SEC61G, SEPTIN7, SERPINB1, SGSM3, SLC1A4, SLC25A5, SLC38A7, SMC4, SNAP23, SNX18, SNX4, SPATA7, SPMIP9, SPTAN1, SRSF10, SRSF3, SS18L2, ST3GAL3, STAM, STBD1, STC2, TAGLN2, TANC1, TAOK2, TAPBP, TBCA, TCEA1, THY1, TMBIM1, TMC4, TMEFF1, TMEM150A, TMEM263, TOP2A, TPCN1, TPP1, TREM2, TRIP13, UBA3, UBQLN1, UQCRC1, USP16, USP36, VAMP2, VBP1, VGF, VGLL1, WASF2, WFS1, XKR6, YTHDF2, ZSCAN18, ZWINT, ZYX
